Source: Rummagene, which extracts columns of genes from supplementary tables. Genes are given as human symbols even where the study used another organism, and not in the table's order.

Genes (2392): A2ML1, A4GALT, AAK1, ABCA1, ABCF1, ABCG2, ABHD5, ABL2, ABRACL, ACADL, ACKR3, ACLY, ACOT7, ACOT9, ACP1, ACSL3, ACSL4, ACTB, ACTG1, ACTG2, ACTN1, ACTN4, ACTR2, ACTR3, ADAM19, ADAM9, ADAMTS1, ADAMTS14, ADAR, ADD3, ADGRF1, ADGRG1, ADH5, ADI1, ADIRF, ADM, ADORA2B, AEBP1, AFDN, AFF1, AFF4, AGR2, AGRN, AHCYL1, AHNAK, AHNAK2, AHR, AHSA1, AIMP1, AIP, AK3, AKAP12, AKAP13, AKAP9, AKR1A1, AKR1B1, AKR1C1, AKR1C3, ALCAM, ALDH1A1, ALDH1A3, ALKBH7, AMIGO2, AMMECR1, AMOTL1, AMTN, ANAPC11, ANAPC16, ANK3, ANKH, ANKLE2, ANKRD1, ANKRD10, ANKRD11, ANKRD12, ANKRD17, ANKRD36C, ANKRD50, ANO6, ANOS1, ANTXR2, ANXA1, ANXA11, ANXA2, ANXA3, ANXA5, AOC1, AOPEP, AP1M2, AP1S1, AP2B1, AP2M1, AP2S1, AP3B2, AP3D1, APLP2, APOBEC3A, APOE, APOL1, APOL6, APP, APRT, AQP5, AREG, ARF1, ARF3, ARF4, ARFGAP1, ARHGAP21, ARHGAP29, ARHGAP5, ARHGDIA, ARHGDIB, ARID1B, ARID4B, ARL1, ARL4A, ARL4C, ARL6IP1, ARL6IP4, ARL6IP5, ARL8A, ARLN, ARMC10, ARPC1A, ARPC1B, ARPC2, ARPC3, ARPC4, ARPC5, ARRDC3, ARRDC4, ARSI, ASAH1, ASAP1, ASAP2, ASCC3, ASNS, ASPH, ASS1, ATF3, ATG9B, ATL3, ATOX1, ATP10B, ATP10D, ATP12A, ATP13A2, ATP1A1, ATP1B1, ATP1B3, ATP2A2, ATP2B1, ATP2C1, ATP5F1B, ATP5F1C, ATP5F1D, ATP5F1E, ATP5IF1, ATP5MC1, ATP5MC2, ATP5MC3, ATP5ME, ATP5MF, ATP5MG, ATP5MJ, ATP5MK, ATP5PB, ATP5PD, ATP5PF, ATP5PO, ATP6AP1, ATP6AP2, ATP6V0B, ATP6V0D1, ATP6V0E1, ATP6V1B2, ATP6V1E1, ATP6V1F, ATP6V1G1, ATRAID, ATRX, ATXN7L3B, AURKAIP1, AVPI1, AZGP1, B2M, B3GALT5, B3GNT7, B4GALNT2, B4GALT1, B4GALT5, BAALC, BACE2, BAD, BAG1, BAG3, BAMBI, BANF1, BASP1, BAX, BAZ1A, BAZ2B, BBLN, BBX, BCAP29, BCAP31, BCAR1, BCAS1, BCL2L1, BCL7C, BCL9L, BCLAF1, BICC1, BICD2, BID, BIRC3, BLCAP, BLOC1S1, BLOC1S2, BLVRB, BMP1, BMP3, BMPR2, BNIP3L, BOD1L1, BOLA3, BPGM, BPTF, BRD1, BRI3, BRK1, BRWD1, BSG, BST2, BTBD7, BTF3, BTG1, BTG3, BUD23, C11orf58, C12orf57, C12orf75, C19orf33, C19orf53, C1D, C1GALT1, C1orf56, C1orf74, C3, C6orf132, C6orf15, CACYBP, CALD1, CALM1, CALM2, CALML5, CALR, CALU, CAMK2N1, CAMLG, CAMSAP2, CANX, CAP1, CAPG, CAPN1, CAPN13, CAPN2, CAPNS1, CAPNS2, CAPS, CARD18, CARHSP1, CASK, CASP4, CAST, CAV1, CAV2, CAVIN1, CBLB, CBX3, CBX7, CCDC6, CCDC80, CCDC88A, CCDC91, CCDC9B, CCK, CCL20, CCL22, CCL28, CCL3, CCL4, CCN1, CCN2, CCND1, CCND2, CCNDBP1, CCNI, CCNL1, CCPG1, CCS, CCT2, CCT5, CCT8, CD109, CD14, CD151, CD164, CD24, CD36, CD44, CD46, CD47, CD55, CD59, CD63, CD74, CD81, CD82, CD9, CD99, CDA, CDC34, CDC42EP1, CDC42EP3, CDC42EP5, CDC42SE1, CDC50A, CDCP1, CDH1, CDH11, CDH3, CDH6, CDK6, CDKN1A, CDKN2A, CDKN2B, CDS1, CDSN, CDYL, CEACAM5, CEACAM6, CEACAM7, CEBPB, CEBPD, CELF1, CELF4, CELSR1, CENPX, CFAP36, CFB, CFH, CFL1, CFL2, CFLAR, CFTR, CHCHD1, CHCHD10, CHCHD2, CHD4, CHD9, CHI3L2, CHIC2, CHLSN, CHMP1B, CHMP2A, CHMP2B, CHMP3, CHMP5, CHP1, CHPF, CHST3, CIB1, CIRBP, CISD1, CITED2, CITED4, CKAP4, CKB, CKLF, CKS2, CLCA2, CLCF1, CLCN5, CLDN1, CLDN4, CLDN7, CLDND1, CLIC1, CLIC3, CLIC4, CLINT1, CLIP1, CLN8, CLNS1A, CLSTN1, CLTA, CLTB, CLTC, CLU, CMC1, CMPK1, CMTM6, CNBP, CNFN, CNIH4, CNN2, CNN3, CNOT4, COA3, COA4, COL17A1, COL1A1, COL1A2, COL4A1, COL4A2, COL5A2, COL6A1, COL6A2, COMMD6, COMT, COPA, COPB1, COPB2, COPE, COPS6, COPS9, COPZ1, COPZ2, COQ10B, CORO1C, CORO2A, COTL1, COX14, COX17, COX4I1, COX5A, COX5B, COX6B1, COX6C, COX7A2, COX7A2L, COX7B, COX7C, COX8A, COXFA4, COXFA4L3, CP, CPA4, CPD, CPEB4, CRABP2, CRCT1, CREB3L2, CREB5, CREG1, CRIM1, CRLF1, CRTAC1, CRYAB, CRYBG1, CSF2, CSGALNACT1, CSNK1A1, CSNK1G1, CSNK2A2, CST3, CST6, CSTA, CSTB, CTNNA1, CTNNB1, CTNND1, CTSA, CTSB, CTSC, CTSD, CTSH, CTSS, CTSV, CTSZ, CTTN, CUEDC2, CUL3, CUX1, CWC15, CX3CL1, CXADR, CXCL1, CXCL14, CXCL16, CXCL17, CXCL2, CXCL3, CXCL5, CXCL6, CXCL8, CXXC5, CYB561A3, CYB5A, CYB5R1, CYB5R2, CYB5R3, CYBA, CYC1, CYCS, CYGB, CYP1A1, CYP1B1, CYP24A1, CYP26B1, CYRIA, CYSTM1, CYTH2, DAAM1, DAD1, DAPK3, DAPP1, DBI, DBN1, DCAF7, DCBLD1, DCBLD2, DCTN6, DDA1, DDB1, DDR1, DDT, DDX17, DDX21, DDX3X, DDX5, DEFB1, DEFB4A, DEGS1, DEK, DENND10, DENND2B, DENR, DEPP1, DGCR2, DGKH, DGUOK, DHCR24, DHRS3, DHRS7, DHRS9, DHX15, DIAPH1, DIAPH3, DIP2B, DIXDC1, DKK1, DKK3, DLC1, DLG1, DLGAP4, DMKN, DNAJA1, DNAJA2, DNAJB6, DNAJC1, DNAJC2, DNAJC3, DNPH1, DNTTIP1, DOCK5, DPM1, DRAM1, DRAP1, DSC2, DSC3, DSE, DSG1, DSG2, DSG3, DSP, DST, DSTN, DTX2, DUOX2, DUOXA2, DUS1L, DUSP1, DUSP14, DUSP4, DUSP5, DUSP6, DUT, DYNC1H1, DYNC1I2, DYNLL1, DYNLL2, DYNLRB1, DYNLT1, DYSF, ECH1, ECHDC1, ECHS1, EDF1, EDIL3, EDN1, EEA1, EEF1A1, EEF1B2, EEF1D, EEF2, EFEMP2, EFHD2, EFNB2, EFR3A, EGFR, EGR1, EHD2, EHF, EI24, EID1, EIF1, EIF1B, EIF2AK1, EIF2AK2, EIF3A, EIF3B, EIF3D, EIF3E, EIF3F, EIF3H, EIF3I, EIF3K, EIF3M, EIF4E, EIF4E2, EIF4EBP1, EIF4EBP2, EIF4G1, EIF5, EIF5A, EIF5B, ELF3, ELL2, ELOB, ELOC, ELOVL4, EMC10, EMC6, EMILIN2, EMP1, EMP2, EMP3, ENAH, ENC1, ENDOD1, ENO1, ENY2, EPAS1, EPB41L4B, EPCAM, EPHA2, EPHX1, EPS8L1, EPS8L2, EPSTI1, ERAP2, ERBB3, EREG, ERO1A, ERP29, ERV3-1, ESD, ESF1, ESYT1, ETF1, ETFB, ETHE1, EVA1A, EXT1, EXT2, EXTL3, EZR, F11R, F2R, F3, FAAP20, FABP4, FABP5, FADS3, FAM107B, FAM114A1, FAM120A, FAM162A, FAM171B, FAM174C, FAM177A1, FAM3C, FAM3D, FAM89B, FAP, FAT1, FAT2, FAU, FBL, FBLIM1, FBN1, FBXO2, FBXO32, FBXW5, FCF1, FCGBP, FDCSP, FDFT1, FDPS, FERMT1, FERMT2, FEZ1, FGFBP1, FHDC1, FHL2, FILIP1L, FIS1, FJX1, FKBP11, FKBP1A, FKBP8, FLNA, FLNB, FLRT2, FLT1, FN1, FNDC3B, FNIP1, FNIP2, FOS, FOSL2, FOXC1, FOXK1, FOXO3, FOXQ1, FRG1, FRMD6, FRYL, FSCN1, FST, FSTL1, FSTL3, FTH1, FTL, FUBP1, FURIN, FXR1, FXR2, FXYD3, FXYD5, FYB1, FYN, FYRD1, FZD6, G0S2, GABARAPL1, GABRP, GADD45A, GADD45GIP1, GALNT1, GALNT2, GALNT3, GALNT5, GAN, GAPDH, GAS6, GASK1B, GBP3, GCHFR, GCNT3, GDE1, GDF15, GEM, GFOD2, GGCT, GIPC1, GJA1, GJB2, GJB6, GLG1, GLIPR1, GLIS3, GLRX, GLRX5, GLS, GLTP, GLUL, GM2A, GMDS, GMFB, GMPS, GNA15, GNAQ, GNAS, GNB1, GNG11, GNG12, GNG5, GNPTAB, GOLGA2, GOLGA4, GOLGB1, GOLIM4, GOLM1, GOLM2, GOPC, GPAA1, GPBP1, GPC1, GPCPD1, GPNMB, GPR157, GPRC5A, GPX4, GRHL1, GRN, GSN, GSR, GSTK1, GSTO1, GSTP1, GTF2F2, GTF2H5, GTF2I, GTF3A, GTF3C6, GUCY1A1, GUK1, GULP1, H1-0, H1-10, H1-2, H2AC20, H2AC25, H2AC6, H2AJ, H2AZ1, H2AZ2, H3-3A, H3-3B, H3-5, HADHA, HADHB, HAS2, HAS3, HAX1, HBEGF, HDAC9, HEBP2, HECTD1, HELZ, HEPHL1, HES1, HES2, HES4, HEXB, HGSNAT, HIF1A, HIGD1A, HIGD2A, HILPDA, HINT1, HIPK2, HLA-A, HLA-B, HLA-C, HLA-DQB1, HLA-DRA, HLA-E, HM13, HMGA2, HMGB1, HMGCS1, HMGN1, HMGN2, HNRNPA1, HNRNPA2B1, HNRNPA3, HNRNPAB, HNRNPD, HNRNPF, HNRNPH1, HNRNPK, HNRNPM, HNRNPU, HOMER3, HOOK3, HOPX, HOXC13, HP1BP3, HPGD, HR, HS3ST1, HSBP1, HSBP1L1, HSP90AA1, HSP90AB1, HSP90B1, HSPA1A, HSPA1L, HSPA2, HSPA4, HSPA5, HSPA8, HSPB1, HSPB8, HSPD1, HSPE1, HSPG2, HSPH1, HTATIP2, HTRA1, HUWE1, HYCC1, IARS2, ICAM1, ID1, ID2, ID3, ID4, IDO1, IDS, IER2, IER3, IER3IP1, IER5, IFFO2, IFI16, IFI27, IFI27L2, IFI6, IFIT1, IFIT2, IFIT3, IFITM3, IFNAR1, IFNGR1, IFNGR2, IFRD1, IGF1R, IGF2R, IGFBP2, IGFBP3, IGFBP7, IGSF3, IL18, IL19, IL1A, IL1B, IL1R1, IL1RN, IL32, IL36G, IL36RN, IL38, IL6ST, ILKAP, IMMP1L, IMPACT, IMPDH2, INAVA, INHBA, INPP4B, INPPL1, INSR, IQGAP1, IRF1, IRF2BP2, IRF2BPL, IRF6, ISCU, ISG15, ISG20, ISOC2, ITGA2, ITGA3, ITGA5, ITGA6, ITGAV, ITGB1, ITGB4, ITGB6, ITGB8, ITM2B, ITPR3, ITPRID2, ITPRIPL2, IVL, IVNS1ABP, JAG1, JAG2, JAK1, JMJD1C, JPT1, JTB, JUN, JUNB, JUND, JUP, KANK4, KAZN, KCMF1, KCTD12, KDELR1, KDELR2, KDM5B, KIAA0930, KIAA1217, KIDINS220, KIF13B, KIF26B, KIF5B, KLF10, KLF3, KLF4, KLF5, KLF6, KLF7, KLHDC2, KLHL24, KLK10, KLK11, KLK12, KLK5, KLK6, KLK7, KLK8, KMT2C, KPNB1, KRT10, KRT13, KRT14, KRT15, KRT16, KRT17, KRT18, KRT19, KRT23, KRT4, KRT5, KRT6A, KRT6B, KRT6C, KRT7, KRT75, KRT78, KRT79, KRT8, KRT80, KRT81, KRTCAP2, KRTDAP, KTN1, KYNU, L1CAM, LAD1, LAMA3, LAMB1, LAMB3, LAMC1, LAMC2, LAMP1, LAMP2, LAMTOR1, LAMTOR2, LAMTOR4, LAMTOR5, LAPTM4A, LAPTM4B, LARS1, LASP1, LCE3D, LCE3E, LCN2, LDAF1, LDHA, LDHB, LDLR, LEFTY1, LENG8, LEPROT, LGALS1, LGALS3, LGALS3BP, LGALS7, LGALS7B, LGALSL, LIF, LIMA1, LIMK2, LIMS1, LIPA, LIPG, LIPH, LITAF, LIX1L, LMAN1, LMCD1, LMO4, LMO7, LNPEP, LOXL1, LOXL2, LPCAT2, LPP, LRATD1, LRATD2, LRP10, LRPAP1, LRRC75A, LRRFIP1, LRRFIP2, LSM1, LSM12, LSM3, LSM4, LSM5, LSM6, LSM8, LSR, LTAP1, LTBP2, LTF, LUZP1, LY6D, LY6E, LY6G6C, LYN, LYPD2, LYPD3, LYPLA1, MAB21L4, MACC1, MACF1, MAF, MAGOH, MAL2, MALL, MAN2A1, MAOA, MAP1B, MAP1LC3B, MAP3K13, MAP3K4, MAP4, MAP7D1, MARCKS, MARCKSL1, MARVELD1, MAST4, MAT2A, MBOAT2, MBP, MCAM, MCC, MCL1, MCTS1, MDH2, MDK, MDM2, MEAF6, MEAK7, MELTF, MET, METRN, METRNL, METTL5, MEX3C, MFGE8, MFSD1, MGAM, MGP, MGST1, MGST2, MGST3, MIA2, MIB1, MICOS10, MICOS13, MID1, MIDEAS, MIDN, MIEN1, MIF, MIMS2, MKNK2, MLF2, MLLT11, MLXIP, MMADHC, MME, MMP10, MMP12, MMP14, MMP2, MMP24OS, MMP7, MOB1A, MORF4L2, MPC2, MPLKIP, MPRIP, MPST, MPZL1, MPZL2, MRC2, MRPL13, MRPL2, MRPL20, MRPL32, MRPL33, MRPL36, MRPL41, MRPL42, MRPL52, MRPL54, MRPL57, MRPS33, MRPS34, MSLN, MSMO1, MSN, MSRB2, MT-ATP6, MT-CO1, MT-CO2, MT-CO3, MT-CYB, MT-ND1, MT-ND2, MT-ND3, MT-ND4, MT-ND4L, MT-ND5, MT1E, MT1M, MT1X, MT2A, MTCH1, MTCH2, MTCL2, MTDH, MTIF3, MTLN, MTPN, MTUS1, MUC1, MUC12, MUC15, MUC16, MUC4, MUCL1, MVP, MX1, MXD1, MXD4, MXRA5, MYADM, MYC, MYDGF, MYEF2, MYEOV, MYG1, MYH14, MYH9, MYL12A, MYL12B, MYL6, MYL9, MYLK, MYO1B, MYO1C, MYO1E, MYO5A, MYO6, MYOF, MZT2A, MZT2B, N4BP1, N4BP2L2, NAA15, NAA20, NAA38, NABP1, NACA, NACA2, NAE1, NAMPT, NANS, NAP1L1, NAV1, NBDY, NBEAL1, NBL1, NCCRP1, NCKAP1, NCOA4, NCOA7, NCOR2, NDEL1, NDFIP1, NDFIP2, NDRG2, NDST1, NDUFA1, NDUFA10, NDUFA11, NDUFA12, NDUFA13, NDUFA2, NDUFA3, NDUFA5, NDUFA6, NDUFA8, NDUFAB1, NDUFAF8, NDUFB1, NDUFB10, NDUFB11, NDUFB2, NDUFB3, NDUFB4, NDUFB5, NDUFB7, NDUFB8, NDUFB9, NDUFC1, NDUFC2, NDUFS3, NDUFS5, NDUFS6, NDUFS7, NDUFV1, NDUFV2, NEBL, NECTIN2, NECTIN4, NEDD4L, NEDD8, NEDD9, NEFL, NENF, NEXN, NF1, NF2, NFAT5, NFE2L1, NFE2L2, NFIX, NFKBIA, NFKBIZ, NHERF1, NHERF2, NHSL2, NIBAN2, NICOL1, NINJ1, NIPAL3, NKAIN4, NMB, NME1, NME3, NME4, NNMT, NOL7, NONO, NOP10, NOP56, NOP58, NOTCH1, NOTCH2, NOTCH3, NPC1, NPC2, NPM1, NPY1R, NQO1, NR2F2, NR2F6, NR3C1, NRIP1, NRP2, NT5C, NT5DC3, NTN4, NUB1, NUCLEOLIN, NUFIP2, NUPR1, NUTF2, OAS1, OAT, OAZ1, OCIAD1, OCIAD2, ODAPH, OLA1, OLAH, OLFM4, OLFML2A, OPN3, OPTN, ORMDL2, OSBPL1A, OSBPL8, OSMR, OSR2, OST4, OSTC, OSTF1, OSTM1, OTUB1, P3H2, P4HA2, P4HB, PABIR1, PABPC1, PAEP, PAFAH1B1, PAIP2, PAK2, PALLD, PALMD, PAM, PANK3, PAPOLA, PAPPA, PAPSS1, PAQR7, PARK7, PARP14, PATJ, PAWR, PAX6, PCBD1, PCBP1, PCBP2, PCCA, PCDH7, PCM1, PCNX1, PCOLCE, PCYOX1, PDAP1, PDCD4, PDCD5, PDCD6, PDCD6IP, PDIA3, PDIA6, PDK4, PDLIM1, PDLIM4, PDLIM5, PDLIM7, PDP1, PDXK, PDZD8, PDZK1IP1, PEA15, PEBP1, PERP, PET100, PFDN2, PFDN5, PFDN6, PFKP, PFN1, PGAM1, PGK1, PGM2L1, PGP, PGRMC2, PHACTR2, PHB1, PHF20, PHF20L1, PHKG1, PHLDA1, PHLDA2, PHLDA3, PHLDB2, PHPT1, PHTF2, PI3, PICALM, PIGR, PIM3, PIN1, PIN4, PIP, PITX1, PJA2, PKM, PKP1, PKP3, PLA2G2A, PLAA, PLAAT3, PLAAT4, PLAT, PLAU, PLAUR, PLCG2, PLCH2, PLD3, PLEC, PLEKHA5, PLEKHB2, PLEKHO1, PLIN3, PLK2, PLOD2, PLOD3, PLP2, PLPP2, PLPP3, PLS3, PLSCR1, PLXDC2, PLXNA1, PLXNB2, PMAIP1, PMEPA1, PML, PNLIPRP3, PNPLA2, POF1B, POLR1D, POLR2F, POLR2I, POLR2J, POLR2J3, POLR2K, POLR2L, POMP, PON2, POR, POSTN, PPA1, PPBP, PPCS, PPDPF, PPFIBP1, PPIA, PPIC, PPIF, PPL, PPP1CB, PPP1R11, PPP1R12A, PPP1R13L, PPP1R14B, PPP1R14C, PPP1R15A, PPP2CA, PPP2R1A, PPP4C, PRAG1, PRDM1, PRDX1, PRDX3, PRDX5, PRELID1, PRICKLE2, PRKAR1A, PRKAR2A, PRKAR2B, PRKCI, PRKDC, PRKG2, PRMT1, PRMT2, PRNP, PROM1, PROM2, PRPF40A, PRR13, PRRC2A, PRRC2C, PRRG4, PRRX1, PRSS22, PRSS23, PRSS27, PRSS3, PRSS8, PRXL2A, PSAP, PSCA, PSD3, PSENEN, PSG4, PSG5, PSMA1, PSMA2, PSMA3, PSMA7, PSMB1, PSMB2, PSMB3, PSMB5, PSMB6, PSMB7, PSMB8, PSMB9, PSMC3, PSMC4, PSMC5, PSMD1, PSMD11, PSMD12, PSMD2, PSMD4, PSMD6, PSMD7, PSME1, PSME2, PSME4, PSMG4, PTBP3, PTGES, PTGES3, PTGFRN, PTGS2, PTHLH, PTK7, PTMA, PTMS, PTP4A2, PTPN12, PTPN14, PTPRF, PTPRK, PTS, PTTG1IP, PUM1, PURA, PXDN, PXN, PYCARD, PYGB, PYGL, PYURF, QKI, QSOX1, RAB11FIP1, RAB13, RAB14, RAB21, RAB22A, RAB25, RAB27B, RAB31, RAB32, RAB3IP, RAB4A, RAB5IF, RAB6B, RAB8B, RAB9A, RABL6, RAC1, RACK1, RAET1L, RAI14, RALA, RALGAPB, RALY, RAN, RANBP1, RANBP2, RAP1A, RAP1B, RAP2B, RAP2C, RARRES1, RASA1, RASSF6, RB1CC1, RBBP7, RBBP8, RBCK1, RBFOX2, RBM3, RBM39, RBM47, RBMS1, RBP1, RBX1, RCAN1, RCN1, RDH10, RDX, REEP3, REEP5, REL, RETREG1, RETSAT, REX1BD, REXO2, RFLNB, RGCC, RGS12, RHBDD2, RHCG, RHOB, RHOBTB3, RHOC, RHOD, RHOV, RIF1, RMND5A, RNASE7, RND3, RNF13, RNF141, RNF144B, RNF145, RNF181, RNF19A, RNF213, RNF217, RNF39, RNF6, RNF7, RNH1, RNMT, RNPEPL1, ROCK1, ROMO1, RPA3, RPL10, RPL10A, RPL10L, RPL11, RPL12, RPL13, RPL13A, RPL14, RPL15, RPL18, RPL18A, RPL19, RPL21, RPL22, RPL22L1, RPL23, RPL23A, RPL24, RPL26, RPL27, RPL27A, RPL28, RPL29, RPL3, RPL30, RPL31, RPL32, RPL34, RPL35, RPL35A, RPL36, RPL36A, RPL36AL, RPL37, RPL37A, RPL38, RPL39, RPL4, RPL41, RPL5, RPL6, RPL7, RPL7A, RPL8, RPL9, RPLP0, RPLP1, RPLP2, RPN2, RPS10, RPS11, RPS12, RPS13, RPS14, RPS15, RPS15A, RPS16, RPS18, RPS19, RPS19BP1, RPS2, RPS20, RPS21, RPS23, RPS24, RPS25, RPS26, RPS27, RPS27A, RPS27L, RPS28, RPS29, RPS3, RPS3A, RPS4X, RPS5, RPS6, RPS6KB2, RPS7, RPS8, RPS9, RPSA, RRAS, RRAS2, RRBP1, RSAD2, RSF1, RSL24D1, RTCB, RTL8C, RTN4, RTRAF, RUNX2, RWDD1, S100A10, S100A11, S100A12, S100A13, S100A14, S100A16, S100A2, S100A3, S100A4, S100A6, S100A7, S100A7A, S100A8, S100A9, S100P, SAA1, SAA2, SACK1A, SACK1H, SACS, SAMD4A, SAMD9, SAMD9L, SAP18, SAP30L, SAR1A, SAR1B, SARAF, SAT1, SBDS, SBNO1, SBSN, SC5D, SCAF11, SCAND1, SCARB1, SCARB2, SCCPDH, SCD, SCD5, SCEL, SCG5, SCGB1A1, SCNN1A, SCOC, SCP2, SCRN1, SDC1, SDC2, SDC4, SDCBP, SDCBP2, SDHB, SDHC, SDR16C5, SEC11C, SEC16A, SEC61A1, SEC61B, SEC61G, SEC62, SEC63, SEL1L, SELENOF, SELENOH, SELENOM, SELENOT, SELENOW, SEM1, SEMA3C, SERBP1, SERF2, SERINC1, SERINC2, SERINC3, SERP1, SERPINA3, SERPINB1, SERPINB13, SERPINB2, SERPINB3, SERPINB4, SERPINB5, SERPINB7, SERPINE1, SERPINE2, SERPINH1, SESN3, SETX, SF3B1, SF3B2, SF3B5, SFN, SFT2D1, SFT2D2, SGCA, SGK1, SH2D4A, SH3BGRL3, SH3KBP1, SH3PXD2A, SH3YL1, SHC1, SIRPA, SIVA1, SKIL, SKP1, SLAIN2, SLC11A2, SLC12A2, SLC16A1, SLC16A3, SLC20A1, SLC20A2, SLC23A2, SLC25A24, SLC25A3, SLC25A37, SLC25A4, SLC25A6, SLC26A2, SLC26A4, SLC31A1, SLC34A2, SLC38A1, SLC38A2, SLC39A10, SLC39A14, SLC39A6, SLC3A2, SLC40A1, SLC44A4, SLC4A7, SLC6A14, SLC6A15, SLC75A1, SLC7A1, SLC7A5, SLCO4A1, SLFN5, SLIRP, SLK, SLMAP, SLPI, SMAD3, SMAD7, SMAP1, SMARCA5, SMARCC1, SMC1A, SMDT1, SMG1, SMIM14, SMIM22, SMIM26, SMIM30, SMIM5, SMTN, SNAI2, SNCA, SNF8, SNRPD1, SNRPD2, SNRPD3, SNRPE, SNRPF, SNRPG, SNRPN, SNU13, SNX3, SNX9, SOD1, SOD2, SON, SORL1, SOX4, SOX9, SPAG1, SPAG9, SPARC, SPATS2L, SPCS3, SPHK1, SPINK1, SPINK5, SPINK6, SPINT1, SPINT2, SPNS2, SPOCK1, SPON2, SPP1, SPRR1A, SPRR1B, SPRR2A, SPRR2B, SPRR2D, SPRR2E, SPRR2F, SPRR2G, SPRR3, SPRR4, SPRR5, SPTAN1, SPTBN1, SPTSSA, SQLE, SQOR, SQSTM1, SRD5A3, SRI, SRP14, SRP9, SRPK2, SRPRA, SRRM2, SRSF1, SRSF4, SRSF6, SRSF9, SSB, SSBP1, SSNA1, SSR1, SSR2, SSR3, ST14, ST3GAL4, ST6GALNAC1, STARD10, STAT1, STAU1, STEAP4, STK17A, STK24, STK38L, STMP1, STOM, STON2, STRAP, STS, STT3B, STUB1, SUGCT, SULF2, SUMO2, SUMO3, SURF4, SUSD6, SVIL, SVIP, SYAP1, SYNCRIP, SYNE2, SYNGR2, SYNPO, SYPL1, SYT14, TACSTD2, TAF10, TAGLN, TAGLN2, TALDO1, TAOK1, TAPBP, TARS1, TAX1BP1, TAX1BP3, TBCA, TBCB, TBL1XR1, TC2N, TCEAL4, TCEAL8, TCEAL9, TCF25, TCF4, TCN1, TCP1, TENM2, TERF2IP, TES, TFG, TFPI2, TFRC, TGFA, TGFB1, TGFB2, TGFBI, TGFBR1, TGFBR2, TGIF1, TGM2, TGOLN2, THBD, THBS1, THSD1, TIMM8A, TIMM8B, TIMMDC1, TIMP1, TIMP2, TIMP3, TINAGL1, TINCR, TJP1, TKT, TLE5, TLN1, TM2D1, TM4SF1, TM7SF3, TM9SF2, TM9SF3, TMA7, TMBIM1, TMBIM4, TMBIM6, TMC5, TMCC3, TMCO1, TMED10, TMED2, TMED3, TMED4, TMED9, TMEM106B, TMEM123, TMEM132A, TMEM134, TMEM141, TMEM14B, TMEM14C, TMEM150A, TMEM165, TMEM179B, TMEM208, TMEM219, TMEM230, TMEM238, TMEM256, TMEM258, TMEM33, TMEM40, TMEM43, TMEM45A, TMEM50A, TMEM54, TMEM59, TMEM63B, TMEM79, TMEM87A, TMEM87B, TMEM9B, TMF1, TMOD3, TMPRSS11E, TMPRSS2, TMPRSS4, TMSB10, TMSB4X, TMTC3, TNC, TNFAIP1, TNFAIP2, TNFAIP3, TNFRSF10B, TNFRSF10D, TNFRSF12A, TNFRSF1A, TNFSF10, TNIP1, TNNC2, TNPO1, TNRC6B, TNS4, TOB1, TOMM7, TOP1, TOR1AIP2, TP53I3, TP53INP1, TP63, TPD52L1, TPGS2, TPI1, TPM1, TPM2, TPM4, TPP2, TPR, TPST1, TPT1, TRAF4, TRAM1, TRAPPC2L, TREM2, TRIM16, TRIM2, TRIM22, TRIM29, TRIM56, TRIM8, TRIO, TRIOBP, TRIP10, TRIR, TRMT112, TRPS1, TSC22D2, TSHZ1, TSPAN1, TSPAN13, TSPAN14, TSPAN2, TSPAN3, TSPO, TSPYL1, TSTD1, TTC3, TTC9, TUBA1A, TUBA1B, TUBA1C, TUBA4A, TUBB, TUBB2A, TUBB4B, TUBB6, TUFM, TUSC3, TWIST1, TXN, TXNDC17, TXNIP, TXNL1, TXNL4A, TXNRD1, TYMP, UBA2, UBA52, UBAP2L, UBB, UBC, UBE2A, UBE2B, UBE2D3, UBE2H, UBE2Q1, UBE2R2, UBE3C, UBL5, UBQLN1, UBR5, UBXN1, UBXN4, UCHL3, UFC1, UGP2, UPK1B, UPP1, UQCC2, UQCC3, UQCC5, UQCR10, UQCR11, UQCRB, UQCRFS1, UQCRH, UQCRHL, UQCRQ, USE1, USP34, USP47, USP53, UTP3, VAMP3, VAMP8, VAPA, VARS1, VASP, VCAN, VCF1, VCL, VCP, VCPIP1, VDAC1, VEGFA, VEGFC, VGLL3, VIM, VMP1, VNN1, VPS13C, VPS28, VPS35, VPS36, VPS4B, VSIG2, VSNL1, VTCN1, VTI1B, WASHC4, WASL, WBP2, WDR33, WDR74, WDR83OS, WFDC2, WFDC3, WIPI2, WNK1, WNT2B, WSB2, WWC1, XAF1, XBP1, XDH, XIAP, XRCC5, XRCC6, XRN2, YAF2, YBX1, YBX3, YIF1B, YIPF3, YKT6, YPEL2, YPEL3, YTHDF3, YWHAE, YWHAG, YWHAQ, ZBTB10, ZBTB38, ZBTB7A, ZC3H12A, ZC3H15, ZCRB1, ZDHHC12, ZDHHC7, ZEB2, ZFC3H1, ZFP36, ZFP36L1, ZFYVE21, ZG16B, ZKSCAN1, ZMAT3, ZMIZ1, ZMPSTE24, ZNF106, ZNF117, ZNF217, ZNF469, ZNF622, ZNF638, ZNF90, ZNFX1, ZNHIT1, ZRANB2, ZYX
Column: mmc2.xlsx-day_30-gene
Caption: conjunctival epithelial clusters, comprising 25.9% and 19.1% of the total cells, respectively (Figures 2C; **Table S1**)  Table S1. A full list of highly and differentially expressed genes between the clusters identified in the ALI conjunctival organotypic culture at days 30 and 75 of differentiation

Genes (1021): A2ML1, ABCG1, ABHD5, ACKR3, ACLY, ACSL4, ACTB, ACTG1, ACTN1, ACTN4, ACTR3, ADAM28, ADAMTS1, ADGRF1, ADH5, ADIRF, ADM, AFF1, AGR2, AGRN, AHNAK2, AKAP12, AKR1B1, ALCAM, ALDH1A1, ALDH1A3, ALOX15B, ALOX5, AMIGO2, ANGPTL4, ANKRD12, ANKRD36C, ANTXR2, ANXA1, ANXA2, ANXA5, ANXA8, AP2B1, APOBEC3B, APOL1, APP, APRT, AQP3, AREG, ARHGAP21, ARHGAP27, ARL3, ARL4C, ARLN, ARPC1B, ARPC2, ARPC4, ARPC5, ARPP19, ARRB2, ARRDC2, ARRDC4, ASAH1, ATF3, ATF4, ATG9B, ATOX1, ATP10B, ATP12A, ATP1A1, ATP1B1, ATP2A2, ATP2B4, ATP5IF1, ATP5MC3, ATP5MG, ATP5PD, ATP6V0E1, AXL, AZGP1, B2M, B3GALT5, B3GNT7, B3GNT8, B4GALT1, B4GALT5, BACE2, BCAS1, BCL2L11, BHLHE40, BIRC3, BLOC1S2, BLVRB, BMP1, BMP2, BMPR2, BRK1, BTG1, C11orf96, C12orf75, C1orf116, C3, C6orf132, CALD1, CALM1, CALR, CALU, CAMK2N1, CAP1, CARHSP1, CAV1, CAV2, CAVIN1, CBX6, CCDC80, CCDC88B, CCL20, CCL22, CCL28, CCL4, CCN1, CCN2, CCND1, CCND2, CCNL1, CCNT1, CCT2, CCT4, CCT6A, CD109, CD164, CD44, CD55, CD59, CD63, CD68, CD81, CD82, CD9, CDC42EP1, CDC42EP5, CDC42SE1, CDH2, CDH3, CDK6, CDKN1A, CDKN1B, CDKN1C, CDKN2A, CDKN2B, CDYL, CEACAM5, CEACAM6, CEACAM7, CEBPB, CES2, CFB, CFL1, CFTR, CHCHD2, CKB, CLCA2, CLDN4, CLDN7, CLIC1, CLIC3, CLIC4, CLIC5, CLSTN1, CMTM3, CNN2, CNN3, COL17A1, COL1A1, COL4A2, COL7A1, COL9A2, COMMD6, CORO1C, CORO2A, COTL1, COX4I1, COX5B, COX6B1, COX7B, COX8A, COXFA4L3, CPA4, CPEB4, CPSF6, CRABP2, CRB3, CRCT1, CREG1, CRIM1, CSF2, CSRP1, CST3, CST6, CSTA, CSTB, CTNNB1, CTSA, CTSH, CTSV, CTSZ, CX3CL1, CXCL1, CXCL16, CXCL17, CXCL2, CXCL3, CXCL5, CXCL6, CYB5A, CYBA, CYCS, CYP1B1, CYSTM1, DBI, DCBLD2, DCXR, DDIT3, DDIT4, DEFB1, DEFB4A, DEPP1, DGAT2, DGKH, DHCR24, DHRS9, DIMT1, DKK3, DMKN, DNER, DRAP1, DSC2, DSG3, DST, DUOX2, DUOXA2, DUSP4, DUSP5, DUSP6, ECM1, EDIL3, EEF1B2, EEF1D, EEF2, EEIG1, EFNA1, EFNA3, EFNB2, EGFR, EGR1, EHD2, EHF, EIF1, EIF1AX, EIF1B, EIF4G1, EIF4H, EIF5A, EIF6, ELF3, ELK3, ELOB, EMC3, EMC7, EMP1, EMP2, EMP3, ENC1, ENO1, EPAS1, EPB41L4B, EPHB2, EPS8L1, ERBB3, ERBIN, EREG, ERGIC1, ERV3-1, EVA1A, F3, FABP5, FAM3C, FAM3D, FAP, FAT1, FAU, FBLIM1, FBXO32, FCGBP, FERMT1, FHL2, FILIP1L, FKBP1A, FLNA, FLNB, FLRT2, FN1, FOS, FOXP1, FRMD6, FSCN1, FSTL3, FTH1, FTL, FUT3, FXYD3, FXYD5, FYB1, G0S2, G3BP1, GABARAPL2, GADD45B, GALNT2, GALNT5, GAPDH, GAS6, GCHFR, GCNT3, GDF15, GJA1, GLIPR1, GLRX, GLS, GLUL, GMFB, GNAI2, GOLM1, GPR157, GPRC5A, GPRC5B, GPRC5C, GPX4, GRAMD2B, GRB7, GRN, GRPEL2, GSDME, GSN, GSTO1, GSTP1, GTF2I, GUK1, GULP1, H1-0, H2AJ, H2AZ1, H2BC5, HAS2, HBEGF, HBP1, HEBP2, HEG1, HES2, HES4, HIGD1A, HINT1, HK2, HLA-A, HLA-B, HLA-C, HLA-E, HLA-F, HMGA1, HMGA2, HMGB1, HMGB3, HNRNPK, HOMER3, HOPX, HSBP1L1, HSP90AB1, HSP90B1, HSPA1B, HSPA5, HSPA8, HSPG2, HSPH1, ICAM1, ID3, IDO1, IER3, IER5, IFFO2, IFI27, IFI27L2, IFIT2, IFNGR1, IFRD1, IGF1R, IGFBP3, IGFBP7, IL11, IL17C, IL18, IL19, IL1A, IL1B, IL1RN, IL20RB, IL32, IL36G, IL6, INAVA, INHBA, INSR, IQGAP1, IRAK3, IRS2, ISG15, ISG20, ITGA2, ITGA3, ITGA5, ITGA6, ITGAV, ITGB1, ITGB4, ITGB6, ITGB8, ITPKC, ITPR3, ITPRIP, IVL, IVNS1ABP, JAG1, JMY, JPT1, JUNB, KCNK1, KCTD12, KDM6B, KIF13B, KIF1C, KLF10, KLF4, KLF5, KLF6, KLF9, KLHL21, KLHL24, KLK10, KLK11, KLK5, KLK6, KLK7, KLK8, KRT14, KRT15, KRT16, KRT17, KRT19, KRT23, KRT5, KRT6A, KRT6B, KRT7, LAD1, LAMA3, LAMB1, LAMB3, LAMC2, LAYN, LBH, LCN2, LDAF1, LDHA, LFNG, LGALS1, LGALS3, LGALS7B, LIF, LIMA1, LIMS1, LIPH, LMO7, LPCAT2, LRRFIP1, LSM4, LTBP2, LURAP1L, LY6D, LY6E, LYN, LYRM7, MACC1, MAF, MAFF, MAL2, MALT1, MAOA, MAP1B, MAP1LC3B, MAP3K13, MAP4, MAP4K4, MAPK1, MARCKS, MARK4, MARVELD1, MBOAT7, MDM2, MELTF, MET, METTL23, MFGE8, MGAM, MGLL, MGST3, MIF, MLLT11, MMP10, MMP14, MMP7, MPRIP, MRGBP, MRPS21, MRPS33, MSANTD3, MSMO1, MSN, MT-ATP6, MT-ATP8, MT-CO1, MT-CO2, MT-CO3, MT-CYB, MT-ND1, MT-ND2, MT-ND3, MT-ND4, MT-ND4L, MT-ND5, MT-ND6, MT1E, MT2A, MTHFD2, MTPN, MTUS1, MUC1, MUC16, MUC20, MUC4, MXD1, MXRA7, MYADM, MYH14, MYH9, MYL12B, MYL6, MYL9, MYLIP, MYO1B, MYO5B, MZT2B, NABP1, NAMPT, NANS, NAP1L1, NBL1, NCCRP1, NCEH1, NCF2, NCKAP1, NCOA4, NCS1, NDFIP1, NDRG2, NDUFA11, NDUFAF8, NDUFB11, NDUFS5, NECTIN4, NEDD9, NEFL, NET1, NFAT5, NFKBIA, NFKBIZ, NICOL1, NMB, NPC1, NPM1, NRP2, NT5DC2, NT5E, NTHL1, NTN4, NUCKS1, OAT, OAZ1, OCIAD2, OCLN, ODAPH, ODC1, OGFRL1, OGT, OLFM4, OST4, P4HA2, P4HB, PABPC4, PALLD, PAPPA, PARD6B, PARK7, PCBD1, PCDH1, PDCD4, PDCD5, PDGFB, PDIA3, PDIA4, PDIA6, PDLIM4, PDLIM5, PDLIM7, PDPN, PDXK, PDZK1IP1, PEBP1, PER1, PERP, PFDN2, PFN1, PGAM1, PGBD5, PGK1, PGLYRP4, PGM2L1, PHLDA1, PHLDA3, PHLDB2, PI3, PIGR, PIM1, PIM3, PIP, PITX1, PKM, PKP3, PLAAT4, PLAT, PLAU, PLAUR, PLEC, PLEK2, PLOD2, PLP2, PLXNB2, PMAIP1, PMEPA1, PNLIPRP3, PNN, PNPLA2, POLE4, POLR2J3, POLR2L, POR, PORCN, PPBP, PPFIBP1, PPIA, PPIF, PPM1A, PPP1R12A, PPP1R14B, PPP1R15A, PPP1R18, PPP2CA, PPP2R1A, PRDM1, PRDX1, PRDX2, PRDX3, PRKAR1A, PRNP, PRRG4, PRSS22, PRSS23, PRSS8, PSCA, PSMD2, PTGES, PTGFRN, PTGS2, PTHLH, PTMS, PTPRF, PTPRJ, PTPRK, PXDN, PXN, PYCARD, QKI, RAB10, RAB11FIP1, RAB27B, RAB32, RAB9A, RAC2, RACK1, RAI14, RALA, RAMP1, RAN, RARRES1, RASGEF1B, RBM25, RBM3, RBM47, RBP1, RDH10, RESF1, REXO2, RGS10, RGS12, RHCG, RHEB, RHOV, RILPL1, RIOK3, RMND5A, RNASE1, RNASE7, RNF11, RNF19A, RNF213, RNF223, RNF39, ROMO1, RPL10, RPL10A, RPL11, RPL12, RPL13, RPL15, RPL18, RPL18A, RPL19, RPL21, RPL22, RPL22L1, RPL23, RPL24, RPL26, RPL27, RPL27A, RPL28, RPL29, RPL3, RPL31, RPL32, RPL34, RPL35, RPL36, RPL37, RPL37A, RPL38, RPL39, RPL41, RPL5, RPL6, RPL7, RPL8, RPLP0, RPLP1, RPLP2, RPS11, RPS12, RPS13, RPS14, RPS15, RPS16, RPS17, RPS18, RPS19, RPS2, RPS20, RPS23, RPS24, RPS26, RPS27, RPS27A, RPS27L, RPS28, RPS3, RPS4X, RPS5, RPS6, RPS7, RPS8, RPS9, RPSA, RRAD, RTN4, S100A10, S100A11, S100A12, S100A14, S100A2, S100A4, S100A7, S100A8, S100A9, S100P, SAA1, SAA2, SACK1A, SAMD12, SAP18, SAT1, SBDS, SCEL, SCNN1A, SDC4, SDCBP2, SDR16C5, SEC61A1, SEC61G, SELENOM, SELENOW, SEMA3C, SEMA7A, SERBP1, SERP1, SERPINA1, SERPINB1, SERPINB2, SERPINB4, SERPINB5, SERPINB7, SERPINE1, SERPINE2, SESTD1, SFN, SH3BGRL3, SH3PXD2A, SHC1, SKIL, SKP1, SLC15A2, SLC16A3, SLC16A7, SLC25A37, SLC25A5, SLC26A2, SLC26A4, SLC38A1, SLC38A2, SLC39A2, SLC39A8, SLC3A2, SLC44A4, SLC6A14, SLC6A8, SLC7A5, SLCO4A1, SLPI, SMAD3, SMAD7, SMIM22, SMPDL3A, SMTN, SMURF2, SNAI2, SNRPD2, SNX3, SOD2, SOX4, SOX9, SPHK1, SPINK1, SPINT1, SPNS2, SPOCK1, SPRR1B, SPRR2A, SPRR2D, SPRR2E, SPRR2F, SPRR3, SPTBN1, SPTSSA, SQLE, SQOR, SQSTM1, SRD5A3, SRP9, SRSF3, SRSF7, SSR3, SSR4, ST6GALNAC1, STEAP4, STK17A, STK38L, STMN1, STOM, STS, STUB1, SUGCT, SVIP, TACC1, TACC2, TACSTD2, TAGLN, TAGLN2, TANC2, TBL1XR1, TC2N, TECR, TES, TGFA, TGFB1, TGFB1I1, TGFB2, TGFBI, THBS1, THSD7A, TIMP3, TINAGL1, TINCR, TINF2, TLN1, TM4SF1, TMA7, TMBIM1, TMBIM6, TMC5, TMEM106B, TMEM132A, TMEM154, TMEM38B, TMEM40, TMEM45B, TMEM59, TMPRSS11E, TMPRSS2, TMPRSS4, TMSB10, TNC, TNFAIP2, TNFAIP3, TNFSF10, TNS4, TOB1, TP53I3, TP63, TPCN1, TPM1, TPM2, TPM3, TPM4, TRAPPC2B, TRIM22, TRIO, TRMT112, TSC22D1, TSC22D3, TSPAN1, TSPAN2, TSPO, TTC9, TTYH3, TUBA1A, TUBA1B, TUBA1C, TUBA4A, TUBB, TUBB6, TUSC3, TUT4, TXN, TXNDC17, UAP1, UBA52, UBALD2, UBC, UBE2D1, UBE2D3, UBE2E3, UBE2R2, UCHL3, UQCRB, UQCRH, USP14, VAPA, VASP, VCL, VEGFA, VEGFC, VGLL3, VIM, VMP1, VSIG2, VTCN1, WASL, WDR1, WEE1, WFDC2, WNK1, WNT7B, XDH, YBX1, YIPF5, YPEL2, YPEL3, YWHAB, YWHAG, YWHAQ, ZBED2, ZBTB7A, ZCCHC7, ZFAND5, ZFP36L1, ZG16B, ZNF292, ZNF365, ZNF503, ZSWIM8, ZYX
Column: mmc2.xlsx-day_75-gene

Paper: PMC9222349 (part 1 of 7)
